Paper: PMC6016705
Source: Rummagene, which extracts columns of genes from supplementary tables. Genes are given as human symbols even where the study used another organism, and not in the table's order.

Column: kfy081_supp.docx-0-Abbreviated_name
Caption: 182, or 364 ppm as Al in DW from GD 6 to PND 21 (**Supplementary Figure 1**)  Click here for additional data file
Genes (12): ARC, CALB1, DCX, EOMES, FOS, GFAP, OLIG2, PCNA, PTGS2, PVALB, SOX2, SST
